Gene lists read by software from the paper's tables and supplementary files (Rummagene). Names were converted to human gene symbols, whatever the organism studied; row order is not kept.

Genes (603): SFRP4 NUP188 STKLD1 EEF1A2 SREBF2 TRPC1 GEMIN6 CLHC1 LARS2 SLC50A1 TUFM METTL13 PARK7 RETSAT DNAJC1 METTL15 SP140L PEMT UAP1 SCX ENO2 MEF2A CACNA1B ELOA CACNG6 TOX2 KCNMA1 ADORA2B WWOX LMBRD2 MIGA2 PSPH SLC22A15 ACBD4 KLC4 PLEKHA8 CANT1 CRYZL1 PLCB4 SELENOM PIF1 DCDC1 LRRC17 PHGDH SDC4 LRP12 PLEKHB2 ANKRD13D TMX1 CDRT4 TMEM97 TPM3 CUEDC1 ATP6V0E1 CATSPER2 VWA1 TDRP INHBA MROH1 EHD4 SHKBP1 DDX59 ITPRIPL1 HUS1 OFD1 AASDH ZC4H2 SLC16A6 H2AC12 TBX18 KNDC1 MKS1 BYSL NDUFAF5 PCBP4 DIPK1B EDA2R SCN3B FRMD3 TRMT2A CRADD CHGA CLMN NEUROD2 COL5A2 LRP8 C16orf96 GUCY1A2 FBF1 TSC22D3 SOAT1 MYPOP ARMC5 NDUFA11 TLCD2 FIS1 URB1 ERCC2 NBEA TCF7L1 EFHD2 TRMT10A INPP5J BRMS1 TRIQK CAVIN1 GDAP1 DNAI7 DZIP3 ROR1 RPUSD1 HGSNAT RNF213 HNRNPAB GPRASP2 NT5DC2 FGGY CATSPERE CGN BRAT1 CLDN15 DCLRE1A PCDHB14 RAB29 ZNF572 GNG4 CAMK2N2 BCR SPOUT1 TFE3 AP5B1 LFNG TBCK FAM184A DAG1 MARCKSL1 PPIL1 SCMH1 LAMTOR5 FAM167A ZDHHC16 COX14 NMI ANTXR2 FAM228B HACE1 TCP1 SETD7 ENO1 SLC9A1 AGTPBP1 NPIPB2 NUP37 DNMT3B EYA3 KPNA6 MAN2A2 YDJC ANKRD26 MRPL2 DEXI BAIAP2 BCL2L2 PTRH1 FAXDC2 SLC25A10 EBPL XNDC1N PLEKHA2 C4orf33 HGH1 PDK3 HMGN5 L3MBTL2 ICMT TIMM23 NOXRED1 KIAA0408 SEH1L TRAF4 CLPB CCDC110 PHYH MFSD2A CIC CLPTM1 RNF13 DNAAF11 TRIM45 DUS3L DPY19L2 ADIPOR2 MTA1 PPP2R1B TNIK MLLT11 PCNX2 TPST2 MRPL19 TPST1 TIMM17A SLC25A4 SLC25A39 NUDT9 PFN4 BOLA1 SIDT2 COA1 CISD3 PRKD3 THSD7A ARHGEF10L ZNF594 BZW1 LAGE3 RER1 YPEL3 ZNF391 ACP2 FAF1 ATP2A2 DPP9 CDH2 FLRT1 L1CAM AP1S3 GDAP1L1 LSM10 ZNF580 NKAP HS3ST3A1 HYAL3 MFN1 ZNF26 TMEM132B PPAN MPV17L2 PGRMC1 DHX33 TRMT9B MGST1 PUS3 TIMM50 DMXL2 YIPF4 ABCA1 MRM3 ARMH4 AARS2 CDC20 MPND ZNF274 SACK1D DHDDS CDH4 PSME1 RHOB RGS7BP RSRP1 YPEL5 BCL2L12 NHLRC2 TWNK PRAC1 ROR2 NFIB RGMB BRSK1 CNTLN MUC1 CHD5 SPSB3 SYNGR2 GLIPR2 MAGED2 DDX31 SEPSECS MAP7D2 TNFRSF10D HSD17B6 LAMP1 GTF2I GOT2 MIB2 KHDRBS3 PELI3 SFRP1 B4GAT1 BLVRA PRKN LMO7 ZDHHC22 ZC3H12A TTC28 PHB1 RORA POR GALNS SACS CFAP20DC SMIM12 NTMT1 IFT88 NCS1 ZMPSTE24 FGFRL1 ENDOD1 NOC2L SHOX2 INTS1 MTHFD2 ELP5 ATOSA ZNF395 TMEM126B EFCAB6 CCDC32 ACP6 SAXO5 KRI1 TUBB4A NUCB1 SPTBN4 CUL4A NAGPA SCYL2 SH3BGRL3 CRK STX17 COMT GDF11 RDM1 SLC25A32 RARB NPTX1 DCBLD2 LETMD1 FGF21 NFU1 DOK1 ACAD8 C1RL SLC25A42 USP51 TTLL3 TTLL1 EIF2B1 ELOVL4 CELF5 AURKAIP1 NDUFB7 MORC4 YARS1 ASB6 WASHC5 MFAP3L MED21 BID DNAJC22 STAT1 CDK5RAP3 PLOD1 PSMD12 GEMIN5 PDE4A ST8SIA4 KDELR2 C11orf65 FAM227B IGF2BP2 H1-0 BBOF1 BEX1 SLC5A6 CCDC107 PUS1 CD320 GINS1 PCSK2 PROX1 POLR3G PWP2 AMZ2 CCNB1 MAP1S TDG ZNHIT1 SOS2 SENP6 FBXO4 TAPT1 HNRNPLL SECISBP2 DHX30 AK9 ECHS1 RNF183 CHPF MYO10 SNAP91 AKIP1 ZNF461 C1GALT1C1 GLA ZSCAN23 DDA1 CCDC170 ANKRD34A OSTM1 PBX3 LIG4 IDH1 UBE2G2 CEP57 ADCY7 AVIL CEP120 ECT2 MDN1 SH3KBP1 BPGM SIVA1 ZNF518B VPS52 ABHD14B NELFB PAX9 TRO BORCS7 EFNA1 FUCA1 RRM2B NAV2 GTF3C1 SNCAIP SFMBT2 PITPNM3 FAM217B CHD2 IFRD2 TMEM161A LLGL2 STXBP6 WDR3 SHPK GINS4 PTP4A3 PIR PPP2R3B TMEM130 LRMDA INTS5 ADISSP DLX4 EPS8L2 DDX23 MAPKAPK3 DCAF8 RPL26L1 HLF ESS2 PYROXD1 BEND6 POM121 CFAP44 ZNF140 NPAS3 MED31 SLC25A1 POLK FSTL4 DOLPP1 RAB32 CMTM6 NMU ICA1L PCM1 ZNF280D COL18A1 PIGW DYNLL2 CCDC18 ABHD17A CDK5 ZNF687 CLUH MYEF2 HOXC13 SH3YL1 TMEM182 PPP3CA C14orf119 PLEC CYFIP2 HLA-DMB RAB35 PTDSS1 TMEM87B DRC8 SLC19A1 ATG9A SLC33A1 IL17RA CDK5R2 ADGRG6 DDX54 BCAP31 COMMD5 MESP2 ACTA2 HSPA1L DIAPH2 PDE7A RPS6KA2 GLYCTK SELENOT CPS1 TPRG1L TSHZ3 AK7 RGP1 TBC1D32 RBM41 PRKAA2 GJA1 MAGEA10 TMT1B BTN3A2 RCC1 NSUN2 PYROXD2 RBKS CCND1 GLIPR1L2 ZNF582 FOXD1 IQCM ABCF2 RETREG2 DNAH17 ITIH4 S100A13 ZBTB8A CAPN15 NDC80 NEU3 ABCF1 ZNF589 JMJD1C MOSMO GNAO1 TRMU ZC3H8 ATG16L1 EIF4G1 ZNHIT2 FCGRT WDR46 SPECC1L PUSL1 ZNF429 BLCAP ACYP2 ANAPC16 NFATC1 UNC5CL UBALD1 ARMC6 SLC30A3 DNAJC30 UBA1 KMT2A SCAMP3 DBN1 PSMD7 ATP6V0D1 UTP15 NFIL3 MTARC1 TMEM41A PGP CD2BP2 FBXW8 RGS16 CCNE1 FAHD2A TMSB4X KHDC1 TUBB6 SLC39A10 STEAP3 DET1 FZD5 PLCXD1 DPYSL3 TIPRL GLIS3 NARF NDUFA9 CNIH2 MRPS27 METTL16 SCD
Column: mmc2.xlsx-7_743_DEGs_in_KDs-Gene_ID
Caption: Table S1

Genes (606): NOC2L ECT2 SLC25A1 POLR3G ZMPSTE24 SNAP91 CRADD TDG CCNE1 PLCXD1 SPECC1L ADIPOR2 RARB SELENOT ADISSP IGF2BP2 PDE4A ADORA2B CACNA1B MROH1 SYNGR2 CRK BCAP31 NTMT1 ROR2 ZNF395 CD2BP2 RER1 RGMB PUS1 B4GAT1 CLPB PCSK2 NFU1 TDRP NKAP TSC22D3 EIF4G1 CLMN DZIP3 AGTPBP1 PWP2 ITIH4 TFE3 ZBTB8A KRI1 ABCF2 NOXRED1 TMSB4X DDX31 PIF1 L3MBTL2 MLLT11 CDH2 ASB6 MIGA2 PSMD7 MT-ATP8 NPAS3 TIMM17A ZNF391 LARS2 ZNF140 FCGRT CNTLN ZNF572 KDELR2 ICA1L STEAP3 MFSD2A YPEL5 RORA CCDC110 BBOF1 TPST2 DMXL2 ABHD14B FGFRL1 CDK5R2 H2AC12 DIPK1B ZNF429 STXBP6 FAM217B YARS1 DCDC1 GINS1 BPGM ZDHHC22 SENP6 TPM3 ORAI1 VPS52 NDUFAF5 COMT TBCK GLIPR2 ATOSA IFT88 CUEDC1 POM121 NARF SPSB3 ANAPC16 ZNHIT2 SFRP4 NT5DC2 PLOD1 INHBA ZNF582 PELI3 RHOB ANKRD13D SECISBP2 ZDHHC16 MYPOP KMT2A PLEKHA2 DIAPH2 ELOVL4 MIB2 ACYP2 CATSPER2 AP5B1 SLC25A4 HS3ST3A1 HLA-DMB TRMT10A MKS1 CCDC18 BEND6 CPS1 SH3YL1 LAMP1 PPP2R3B NMI PIR HMGN5 CHPF BCL2L2 TMEM87B AK9 ACBD4 C1GALT1C1 LRP8 CAMK2N2 C1RL DNAJC22 TRO RAB35 NEU3 MRPL2 DLX4 BRMS1 IDH1 PSMD12 MPND SFMBT2 TRMT2A DYNLL2 GLA PCM1 TRPC1 VWA1 MRPS27 NBEA ACAD8 TNIK ELP5 SPTBN4 TIPRL DNAI7 DHX30 CDH4 DNAAF11 BID HSPA1L GDF11 MTHFD2 CFAP44 SCX TMEM161A TCP1 RGS7BP H1-0 UBA1 DDX59 COA1 OFD1 C16orf96 GDAP1 ICMT CCND1 SACK1D BCL2L12 SLC33A1 HNRNPAB TIMM50 MAGED2 C14orf119 SFRP1 ZC4H2 MTA1 BORCS7 FBF1 COMMD5 GUCY1A2 POLK KHDC1 INPP5J TUBB6 CEP57 CLHC1 PHB1 METTL15 AVIL HNRNPLL COL18A1 PPAN GALNS BOLA1 NPTX1 PPP2R1B PCNX2 CRYZL1 FAF1 NCS1 NSUN2 CACNG6 IFRD2 DPY19L2 GNAO1 ST8SIA4 RAB32 C11orf65 PTP4A3 SLC25A10 RNF13 PTDSS1 STKLD1 SLC30A3 ZNF687 CMTM6 ARHGEF10L CNIH2 IQCM OSTM1 DBN1 EHD4 PHYH FGF21 AASDH SCYL2 DHDDS SLC39A10 LFNG LRRC17 FBXO4 TPRG1L SLC25A42 ROR1 PBX3 FAHD2A FGGY YPEL3 LRMDA SEPSECS STX17 KPNA6 EPS8L2 PFN4 DCAF8 ZC3H12A DPYSL3 MEF2A ATP6V0D1 PUS3 MYO10 ANTXR2 EIF2B1 SAXO5 BAIAP2 ARMC5 DRC8 ACP2 TRMU DEXI CAPN15 SETD7 PITPNM3 GLYCTK HOMEZ WASHC5 BCR PLEKHB2 RGS16 PCBP4 TBX18 NFATC1 SOAT1 BRSK1 TUBB4A MFAP3L CUL4A HUS1 DHX33 MUC1 INTS1 UBE2G2 GEMIN5 SLC25A39 PUSL1 MAGEA10 GJA1 FAM227B CLDN15 CANT1 DPP9 RSRP1 RPUSD1 TRAF4 UBALD1 CCDC170 KIAA0408 ZC3H8 SLC25A32 CISD3 MYEF2 TPST1 GLIS3 NDUFA9 NHLRC2 RETREG2 ENO2 AURKAIP1 ZNF280D FAM184A TCF7L1 NUP37 RNF213 NDUFA11 ZNF589 SP140L TMEM126B ATG9A SIDT2 NMU DNMT3B KCNMA1 BLCAP NFIB IL17RA LMBRD2 TAPT1 AK7 MAPKAPK3 PYROXD2 SLC50A1 YIPF4 TMEM132B EYA3 POR DCBLD2 FOXD1 SHKBP1 WWOX BRAT1 LAGE3 DDX54 COX14 TSHZ3 UNC5CL TTLL1 FZD5 EEF1A2 ACTA2 CLUH ATP2A2 RDM1 GOT2 GDAP1L1 SDC4 MFN1 CHGA KNDC1 MESP2 FIS1 INTS5 PAX9 ERCC2 NDUFB7 CDC20 RBKS ARMH4 SLC16A6 SHOX2 SH3KBP1 TMEM182 TRMT9B SREBF2 TLCD2 SPOUT1 MGST1 EFCAB6 LAMTOR5 CDK5RAP3 CGN RPL26L1 MT-ND5 CAVIN1 ACP6 HACE1 HOXC13 TTC28 PCDHB14 PRKAA2 CCDC32 PRKN ATP6V0E1 EFNA1 CDK5 NUDT9 PIGW DDX23 PROX1 CHD5 TBC1D7 ZNF461 GEMIN6 PDK3 MPV17L2 AARS2 LRP12 MAN2A2 DAG1 SCN3B TMEM41A FAXDC2 ZNF580 CDRT4 LETMD1 NAGPA DNAJC30 CFAP20DC PSME1 MAP7D2 RNF183 ABHD17A MED31 FAM167A ZNF518B METTL13 PGP GNG4 TBC1D32 GTF2I SELENOM EFHD2 FUCA1 DOK1 NUCB1 LLGL2 PSPH ZNHIT1 UTP15 MOSMO RAB29 ENDOD1 GTF3C1 PTRH1 ZNF274 AP1S3 ADGRG6 PEMT ATG16L1 ESS2 PPP3CA DET1 LMO7 NFIL3 PLEC TRIQK DUS3L TNFRSF10D BTN3A2 TMX1 LSM10 DNAJC1 KHDRBS3 TWNK DOLPP1 PLEKHA8 GPRASP2 SHPK SIVA1 NUP188 STAT1 PRAC1 SMIM12 ECHS1 WDR3 HGSNAT USP51 MARCKSL1 KLC4 PDE7A ENO1 DNAH17 MRM3 URB1 RCC1 SCMH1 NPIPB2 HSD17B6 ADCY7 SLC19A1 CD320 TMEM130 SCAMP3 RETSAT CCNB1 ZNF26 GINS4 MAP1S CATSPERE TMEM97 CELF5 FLRT1 NELFB COL5A2 CEP120 EBPL PARK7 C4orf33 SOS2 EDA2R RPS6KA2 TRIM45 L1CAM ANKRD26 TOX2 YDJC RRM2B SEH1L SACS S100A13 SCD TMT1B HYAL3 THSD7A MORC4 SH3BGRL3 PYROXD1 DCLRE1A PLCB4 JMJD1C CYFIP2 PGRMC1 ABCA1 SLC9A1 CLPTM1 CHD2 TUFM TTLL3 METTL16 FSTL4 MDN1 PHGDH BLVRA SNCAIP ABCF1 MED21 DDA1 ELOA ANKRD34A CIC PPIL1 RGP1 BYSL GLIPR1L2 WDR46 TIMM23 ARMC6 FRMD3 FBXW8 FAM228B NDC80 PRKD3 HGH1 ITPRIPL1 BEX1 AMZ2 ZNF594 SLC5A6 NAV2 HLF AKIP1 LIG4 UAP1 SLC22A15 BZW1 NEUROD2 RBM41 MRPL19 ZSCAN23 CCDC107
Column: mmc2.xlsx-7_743_DEGs_in_KDs-Gene_symbol
Caption: Table S1

Genes (171): AVIL AK7 ROR2 PDE7A ZC3H8 SLC25A42 XNDC1N GPRASP2 LIG4 MAP7D2 SCMH1 HACE1 SENP6 LRRC17 RHOB TTLL1 SOS2 AGTPBP1 DRC8 PRKN ZNF391 TMEM130 DNAH17 METTL15 ZNF395 GNG4 STX17 CCDC110 KHDRBS3 GUCY1A2 NFIB EPS8L2 CDH4 ACP6 BRSK1 CPS1 RORA PTP4A3 ZBTB8A NFIL3 CLHC1 ACYP2 FOXD1 CDH2 PYROXD2 PSPH EFCAB6 SETD7 TRPC1 PBX3 HLF PRKD3 PHYH DNAJC22 PCDHB14 TBX18 ZNF572 NPAS3 JMJD1C PLCB4 H1-0 STXBP6 FGF21 GNAO1 KMT2A DCAF8 MKS1 CCDC18 KNDC1 PHGDH ACBD4 NEUROD2 SHOX2 CYFIP2 SFMBT2 ARHGEF10L ZNF580 HS3ST3A1 KCNMA1 ZSCAN23 NMI USP51 C1RL GLIS3 MAGEA10 INHBA PRKAA2 TTC28 CATSPER2 TSHZ3 EEF1A2 INPP5J PPP2R3B COL5A2 PROX1 SH3YL1 CLDN15 SFRP4 MIB2 FGGY ABCA1 FCGRT ZNF280D PITPNM3 SCYL2 IGF2BP2 YARS1 ACTA2 TRMT10A TRO MTA1 LETMD1 MUC1 AK9 DET1 NOXRED1 DLX4 PFN4 CACNA1B TCF7L1 RRM2B RBKS MEF2A VPS52 NDC80 PPP3CA SNAP91 DCLRE1A MAGED2 FAXDC2 FSTL4 DNAJC1 RPS6KA2 COMT TMEM87B THSD7A CAMK2N2 HSD17B6 ADGRG6 SCN3B FAHD2A PYROXD1 STKLD1 C11orf65 RARB ITIH4 WWOX SCX CRYZL1 ZNF582 ZNF594 ZNF518B TBCK PCSK2 PCBP4 ENO2 ANTXR2 ROR1 ZNF274 KLC4 CACNG6 MYEF2 UNC5CL POLK SLC16A6 CDK5R2 RGS16 SLC33A1 AASDH SLC22A15 GLIPR1L2
Column: mmc2.xlsx-8_PANTHER_Up-Mapped_IDs; mmc2.xlsx-8_PANTHER_Up-Gene_name_Gene_symbol_Ortholog
Caption: Table S1

Genes (193): ZNHIT1 STAT1 BCR MRPL19 COL18A1 DPP9 CNIH2 PLEC SLC25A4 MPV17L2 PUSL1 PSMD7 SLC9A1 POM121 PELI3 NTMT1 MPND TUFM KDELR2 EBPL SYNGR2 C1GALT1C1 TRMT2A MAPKAPK3 COA1 WASHC5 MED31 ADORA2B RPUSD1 ACAD8 CAPN15 CLPB SLC25A32 S100A13 PGRMC1 ENO1 ASB6 RPL26L1 POR TUBB6 NDUFB7 GLYCTK IDH1 NT5DC2 MGST1 FUCA1 NEU3 GLA TMT1B DUS3L TWNK IL17RA CDK5 DHX33 TPST1 DNAJC30 CD2BP2 ATP6V0E1 SLC5A6 TPST2 HLA-DMB NDUFA9 FZD5 HUS1 PTRH1 CCNB1 NSUN2 DHDDS METTL16 PDE4A TUBB4A ELOVL4 METTL13 ZC3H12A CLUH PDK3 ABCF2 GTF3C1 DHX30 PTDSS1 NUCB1 AP1S3 TCP1 UTP15 ACP2 SEH1L DPYSL3 BZW1 EIF4G1 PEMT GOT2 NARF GLIPR2 PIR PPP2R1B SFRP1 PGP EHD4 BLVRA PPAN COX14 KPNA6 BCAP31 TPM3 MRM3 TIMM17A MYPOP CANT1 PUS3 TRMU COMMD5 SHPK CUL4A MRPS27 H2AC12 ECT2 CCNE1 CRK GTF2I NUDT9 CIC GALNS ERCC2 CMTM6 UBA1 MAP1S SDC4 PIGW SLC39A10 LAMP1 CDC20 ST8SIA4 TNFRSF10D BTN3A2 CAVIN1 TRAF4 FGFRL1 TIMM23 PUS1 ICMT LRP8 NUP37 SPOUT1 MED21 PLOD1 ABHD17A ATP6V0D1 BPGM GDF11 CHPF AARS2 PSMD12 DAG1 EFHD2 SLC25A1 EFNA1 ADIPOR2 SLC19A1 ATP2A2 NDUFA11 SOAT1 LARS2 DNMT3B ZMPSTE24 DYNLL2 SCAMP3 SHKBP1 PPIL1 B4GAT1 PIF1 MRPL2 HYAL3 ABCF1 ZNF589 ZDHHC16 CD320 POLR3G ECHS1 EIF2B1 TDG LFNG DBN1 BAIAP2 GINS1 LLGL2 VWA1 L3MBTL2 GJA1 CCND1 SLC25A10 PLEKHA8 SLC30A3 NFATC1
Column: mmc2.xlsx-9_PANTHER_Down-Mapped_IDs
Caption: Table S1

Genes (198): MAP1S HYAL3 SHPK PELI3 CD2BP2 FZD5 PGRMC1 SOAT1 PUS1 STAT1 TPST2 BAIAP2 CLPB B4GAT1 TCP1 LRP8 ERCC2 PSMD12 CNIH2 MPV17L2 METTL16 BCR ATP2A2 MAPKAPK3 NARF TNFRSF10D AP1S3 TRMU ATP6V0E1 LAMP1 MT-ND5 EIF2B1 PTRH1 ATP6V0D1 PSMD7 MRPL19 TIMM23 EHD4 ZDHHC16 GALNS ORAI1 SLC25A4 EFNA1 ASB6 NUCB1 POLR3G HOMEZ PIF1 PPAN DPP9 NFATC1 EIF4G1 MPND PLEKHA8 CCND1 MED21 COL18A1 PDE4A GTF3C1 METTL13 CDC20 NT5DC2 MRPS27 CHPF PIR ZC3H12A SHKBP1 NSUN2 UBA1 ZMPSTE24 LLGL2 TUFM SLC25A10 TIMM17A BPGM PUS3 SLC19A1 SLC30A3 PDK3 ECT2 CANT1 MYPOP NUP37 GDF11 DAG1 SLC5A6 PEMT CCNE1 COMMD5 GJA1 NUDT9 ACP2 SCAMP3 ST8SIA4 GINS1 PPIL1 L3MBTL2 DHX33 SLC25A1 TUBB4A SLC39A10 HLA-DMB ABHD17A H2AC12 CCNB1 ACAD8 NDUFA9 SDC4 TRMT2A HUS1 WASHC5 MGST1 MED31 BTN3A2 NDUFB7 LARS2 TRAF4 CAPN15 DUS3L AARS2 TBC1D7 MRPL2 SLC9A1 TWNK GTF2I COA1 PLOD1 DNMT3B GOT2 DYNLL2 NTMT1 LFNG TDG DHX30 NDUFA11 CD320 EFHD2 BLVRA ECHS1 DNAJC30 GLA TMT1B EBPL ADIPOR2 CRK GLIPR2 RPUSD1 PPP2R1B VWA1 FGFRL1 RPL26L1 DBN1 SPOUT1 IDH1 FUCA1 POM121 BCAP31 CLUH TUBB6 NEU3 ABCF1 SFRP1 CDK5 MT-ATP8 ELOVL4 CUL4A CMTM6 GLYCTK IL17RA ENO1 TPM3 ADORA2B C1GALT1C1 SYNGR2 ABCF2 ICMT POR DHDDS BZW1 SEH1L TPST1 ZNF589 CAVIN1 ZNHIT1 PGP PTDSS1 S100A13 PUSL1 COX14 PIGW MRM3 DPYSL3 UTP15 CIC KDELR2 KPNA6 PLEC SLC25A32
Column: mmc2.xlsx-9_PANTHER_Down-Gene_name_Gene_symbol_Ortholog
Caption: Table S1

Genes (321): STAT1 KMT2A EIF4G1 CYFIP2 PSMD7 LAGE3 DPY19L2 RORA ELP5 RNF183 TIMM17A DZIP3 WDR46 TWNK KRI1 PPP2R1B NDUFAF5 ZC4H2 DUS3L IFT88 ANKRD13D DDX54 TCP1 SIVA1 CISD3 TBCK BCL2L12 SEPSECS RPS6KA2 SLC39A10 RBM41 SDC4 HUS1 AK7 SFRP1 NMI PPP3CA LARS2 RETSAT ACP6 TTLL3 EIF2B1 DNAJC30 PUS3 MFN1 SOAT1 SPTBN4 CHGA NELFB GTF2I CAPN15 PLOD1 HYAL3 RNF13 PELI3 ANAPC16 MRPL2 POLK CDC20 LAMTOR5 TUFM PPIL1 EDA2R PIGW IL17RA PEMT LMO7 ENO2 DNAJC1 PPAN SECISBP2 MDN1 ICMT NPAS3 NEUROD2 ABHD14B MUC1 MYEF2 MPND CDK5RAP3 NFU1 ABCA1 INPP5J DHX33 MYPOP KCNMA1 SHOX2 TRIM45 ZBTB8A DHDDS DOLPP1 INTS5 GLYCTK SLC9A1 PHYH RGMB TMEM161A PUSL1 LRP8 NKAP TRMT9B HNRNPAB IGF2BP2 TRMT2A CCNE1 TRO PARK7 TPST2 MED31 PGP TFE3 SCMH1 FOXD1 FAF1 DLX4 ARMC5 IDH1 HMGN5 MLLT11 PUS1 ROR1 GTF3C1 MRPL19 KHDRBS3 ACAD8 TSHZ3 NOC2L ST8SIA4 ATG9A CAMK2N2 TRAF4 SHPK DAG1 ENO1 BYSL MEF2A AVIL EHD4 SFRP4 C1GALT1C1 DPP9 TCF7L1 ZDHHC22 WWOX NSUN2 CRADD TRMU CCND1 BID NTMT1 METTL16 B4GAT1 USP51 COMT UAP1 LIG4 TIMM50 KPNA6 LSM10 SREBF2 CPS1 POR RNF213 ELOA NOXRED1 PBX3 PROX1 RPUSD1 C1RL PSPH AMZ2 PWP2 MAGEA10 BPGM HOXC13 MED21 MTA1 ECT2 CUL4A SPSB3 AASDH TOX2 BRMS1 TRMT10A SFMBT2 PIF1 RBKS EYA3 SENP6 ECHS1 BCR GJA1 ZDHHC16 MPV17L2 MRPS27 BRSK1 L3MBTL2 PLCXD1 ZC3H12A KNDC1 ZNHIT1 ZC3H8 CRK CANT1 TMSB4X INHBA FBXW8 ABCF1 GINS1 AGTPBP1 NFATC1 CAVIN1 ITIH4 SIDT2 GOT2 AURKAIP1 NFIB ABHD17A NEU3 URB1 PRKN CELF5 PRKAA2 SLC25A4 GLIS3 ELOVL4 PCBP4 SPOUT1 PSME1 RARB FIS1 JMJD1C AK9 INTS1 TPST1 MAN2A2 ADCY7 DNMT3B GEMIN5 SETD7 RRM2B UBA1 FZD5 TNIK PHB1 METTL15 GDF11 MAPKAPK3 TIPRL HLF ATG16L1 WDR3 UTP15 GINS4 TTLL1 FBXO4 CD2BP2 S100A13 CHPF ANKRD26 RGP1 ROR2 FGF21 MESP2 MAGED2 MFSD2A H1-0 UBE2G2 FUCA1 POLR3G SH3YL1 PCSK2 PTP4A3 GEMIN6 RAB29 HSD17B6 BZW1 PRKD3 GLA PTDSS1 ESS2 AARS2 BRAT1 NUDT9 HACE1 MIB2 SCX TDG TBX18 DDA1 ZMPSTE24 BCAP31 CIC CDK5 DPYSL3 SCYL2 SACK1D NFIL3 ADIPOR2 EBPL CHD5 MRM3 ACBD4 STKLD1 YARS1 FGGY EEF1A2 CDK5R2 EFNA1 DET1 PHGDH TSC22D3 PDK3 DCLRE1A ERCC2 HNRNPLL CCNB1 PAX9 NCS1 YDJC PLEC
Column: mmc2.xlsx-10_DEGs_of_metabolism-Gene_ID
Caption: Table S1

Genes (325): ACP6 AURKAIP1 EBPL URB1 LARS2 EFNA1 CCND1 CIC SFRP1 USP51 TUFM ELP5 PRKN CDK5R2 ANKRD13D RRM2B HOMEZ SH3YL1 ATG16L1 ADCY7 ELOVL4 SREBF2 MESP2 ZC3H12A POLK GJA1 ZC4H2 PIGW NFIB PWP2 PUS1 HLF GLIS3 EYA3 SECISBP2 TCF7L1 CRK ARMC5 ZBTB8A SACK1D GLYCTK DET1 DHX33 FUCA1 DNAJC1 SHPK BYSL MT-ND5 HSD17B6 MRM3 NPAS3 ZNHIT1 EDA2R PTP4A3 ABCF1 TFE3 GLA SPTBN4 PARK7 LRP8 MYEF2 AK7 ACBD4 NUDT9 JMJD1C PHYH POLR3G RAB29 NTMT1 PAX9 SEPSECS IL17RA UTP15 MED31 CHD5 TPST1 S100A13 DLX4 STAT1 SLC25A4 PUS3 BZW1 UBE2G2 CAPN15 SCYL2 RPUSD1 TBC1D7 ECHS1 MIB2 FGF21 ITIH4 CYFIP2 SCX HUS1 TTLL3 METTL16 TRMT10A FAF1 GEMIN5 LAGE3 PLCXD1 MAGEA10 BCR FOXD1 DHDDS PCBP4 ERCC2 TBX18 GDF11 ANKRD26 PDK3 MRPS27 ADIPOR2 BRMS1 PHB1 PIF1 TSC22D3 LMO7 FZD5 CDC20 AK9 BRSK1 IDH1 RETSAT MAPKAPK3 H1-0 HNRNPLL NDUFAF5 GTF3C1 YDJC NSUN2 CELF5 CHGA ROR2 SFRP4 GOT2 PSMD7 POR NFATC1 MDN1 NMI CUL4A LAMTOR5 ACAD8 MLLT11 TNIK ZDHHC16 RGP1 ICMT C1RL SPSB3 TRO SENP6 MFN1 CCNB1 UBA1 KHDRBS3 FIS1 CPS1 NKAP EIF4G1 INPP5J ENO1 MPV17L2 CCNE1 KNDC1 DPYSL3 DPY19L2 ATG9A TRAF4 PPIL1 HOXC13 AGTPBP1 TIMM50 NFU1 DDX54 TPST2 PRKAA2 PSME1 DAG1 YARS1 KPNA6 ZDHHC22 SLC9A1 SCMH1 KCNMA1 B4GAT1 RNF13 INTS5 PROX1 INHBA IFT88 MAGED2 INTS1 ZMPSTE24 BCAP31 ROR1 ZC3H8 EIF2B1 RNF213 FGGY TCP1 SIDT2 PUSL1 HYAL3 TRMT2A SETD7 COMT MPND DOLPP1 CANT1 WDR3 ANAPC16 AARS2 NOC2L RBM41 PTDSS1 ABHD14B RORA ST8SIA4 PPP3CA TDG PEMT RNF183 SIVA1 SOAT1 DCLRE1A TOX2 LSM10 FBXW8 GINS1 FBXO4 PRKD3 GEMIN6 SHOX2 ENO2 CAMK2N2 MYPOP NOXRED1 BRAT1 TWNK TRMU ESS2 DZIP3 CISD3 STKLD1 CAVIN1 SFMBT2 PGP DPP9 TIMM17A MRPL19 PCSK2 CRADD PBX3 CDK5RAP3 DUS3L MRPL2 MEF2A RBKS SPOUT1 MAN2A2 AVIL L3MBTL2 NELFB PPP2R1B NCS1 NEUROD2 MT-ATP8 PPAN SDC4 PHGDH LIG4 IGF2BP2 PLEC TIPRL RGMB AMZ2 MTA1 DDA1 RARB PSPH TBCK HNRNPAB CDK5 MUC1 ABHD17A EEF1A2 RPS6KA2 SLC39A10 AASDH TSHZ3 GINS4 NEU3 HMGN5 C1GALT1C1 GTF2I KMT2A KRI1 TRMT9B TMEM161A DNMT3B WDR46 PELI3 BID BPGM HACE1 EHD4 ELOA UAP1 CHPF ECT2 METTL15 MFSD2A PLOD1 CD2BP2 TMSB4X TRIM45 DNAJC30 NFIL3 WWOX BCL2L12 MED21 ABCA1 TTLL1
Column: mmc2.xlsx-10_DEGs_of_metabolism-Gene_symbol
Caption: Table S1

Genes (17): DNAJC30 RORA NDUFAF5 FIS1 PRKN PROX1 ENO1 PHGDH FGF21 CAMK2N2 SHPK IDH1 BPGM PARK7 SLC25A4 PHYH BID
Column: mmc2.xlsx-11_Key_metabolic_genes-Gene_ID
Caption: Table S1

Genes (19): PHGDH FGF21 MT-ND5 PHYH MT-ATP8 PROX1 IDH1 PRKN CAMK2N2 NDUFAF5 BPGM FIS1 SHPK PARK7 BID ENO1 DNAJC30 SLC25A4 RORA
Column: mmc2.xlsx-11_Key_metabolic_genes-Gene_symbol
Caption: Table S1

Genes (9): FGF21 ABHD14B BPGM NDUFAF5 PRKN MT-ATP8 PHYH CAMK2N2 IDH1
Column: mmc2.xlsx-Primers_for_qPCR-Genes
Caption: Table S1

Paper: PMC9270251 (part 2 of 2)
